Source: Rummagene, which extracts columns of genes from supplementary tables. Genes are given as human symbols even where the study used another organism, and not in the table's order.

Genes (285): ADAMTS5 ADAMTS9 AHCYL2 ALLC ANG ANXA4 ANXA7 APOL1 ARHGAP42 ARHGEF9 ARL14EP ATF1 ATM ATPSCKMT B4GALT1 BAMBI BDH2 BLOC1S6 BTAF1 BTN3A1 BTN3A3 C13orf42 C5orf15 C9orf78 CALCOCO2 CALCRL CARD16 CASP7 CCDC43 CCN1 CCPG1 CD164 CDH2 CDK14 CDS2 CEMIP CEMIP2 CEP20 CFH CFHR1 CFHR3 CHRNA6 CMKLR1 COL3A1 COL5A2 COX15 CRYAB CYCS CYP1B1 DBT DDX28 DDX60 DENND5A DIO2 DNAI3 DNAJB9 DOCK1 DPP4 DPY19L1 DPY19L3 DSE DTX3L DYNLT3 DZIP3 ECM2 EDEM3 EDNRA EIF4A2 ELOA ELP1 ENDOD1 ENPP1 ERG ERO1A EXOC2 EXTL2 FAM32A FAT1 FGF5 FGF7 FGL2 FKBP14 FKBP7 FPGT G3BP2 GALNT5 GANAB GBP1 GBP2 GBP3 GLCE GLYATL3 GMNC GPC4 GPR176 GPR39 GUCY1A1 HAPLN1 HAS2 HDAC1 HHIP HMCN1 HMG20A HSDL2 HSPA4L ID1 IFI44 IFI44L IFIT1 IFIT2 IFIT3 IFIT5 IGFBP3 IGFBP4 IGFBP5 IL7 INPP5F ISCA1 ITGAV ITPR2 KCNRG KCTD16 KDM2A KLHL13 KLHL15 LAP3 LDB2 LIN7A LMBRD1 LMO3 LONP2 LSAMP LYPD1 MAP2 MAPK6 MBTPS1 MESD MFN1 MFSD1 MGAT5 MGLL MICAL2 MOSPD2 MR1 MRFAP1 MRFAP1L1 MTM1 MX1 NCK1 NDUFA5 NDUFB5 NDUFS2 NEGR1 NIPSNAP3A NIPSNAP3B NOLC1 NPBWR2 NUDCD3 OAS1 OAS2 OGFR OLFML2B OR6Q1 P4HA3 PAQR5 PARP9 PCDH10 PCOLCE2 PDCD6 PDE3A PDE4D PDE8A PDGFD PDGFRL PDSS2 PERP PHACTR2 PHF5A PKD2 PLPP1 POFUT4 POGLUT3 POLR2C PPIC PRDX4 PRPS1 PRUNE2 PTGS1 PTN RAB3GAP1 RBM18 RFPL4A RMDN1 RMDN2 RNASE4 RNASEL RPL22L1 RSAD2 RWDD4 S1PR1 SAMD9 SAMHD1 SBDS SCG2 SCN2A SDF2 SETD7 SHC4 SLC12A2 SLC17A5 SLC33A1 SLC39A7 SLC39A8 SLC39A9 SLC46A3 SLC5A3 SMOC1 SNRK SPCS3 SPTLC1 STAT1 STAT2 STX12 STX2 SULF1 TAF13 TBC1D3F TFPI2 TFRC TGFB2 TIPRL TLK2 TLR3 TM2D1 TM2D3 TMED9 TMEM117 TMEM167B TMEM216 TMEM267 TMEM33 TMEM39A TMEM41B TMEM45A TMEM47 TMX3 TOMM22 TPM4 TRAPPC2 TRAPPC2B TRAPPC6B TRIM22 TRIM69 TSC22D1 TXNDC12 TXNDC15 UBE2L6 UBQLN3 UFSP2 XAF1 XPC YIPF4 YIPF6 ZDHHC18 ZDHHC7 ZKSCAN1 ZNF121 ZNF227 ZNF253 ZNF254 ZNF267 ZNF268 ZNF33A ZNF426 ZNF45 ZNF480 ZNF595 ZNF610 ZNF664 ZNF675 ZNF701 ZNF721 ZNF808 ZNF813 ZNF91
Column: 41598_2019_52627_MOESM1_ESM.docx-0-Table_S1_List_of_known_genes_significantly_up-regulated_more_than_1_5-fold_in_siAtg5_7-_compared_to_siNC-transfected_HTM_cells
Caption: genes with differential expression greater than 1.5 fold is included in Supplementary Dataset (Tables **S1**)  Supplementary Dataset

Genes (33): ATM BAMBI CDK14 DDX60 DIO2 ECM2 ENDOD1 FGL2 FKBP14 HSPA4L IFI44 IFI44L IFIT1 IFIT3 LMO3 MAP2 MESD MICAL2 MX1 OAS1 OAS2 PAQR5 PHACTR2 RSAD2 SAMHD1 SLC33A1 SMOC1 STX12 SULF1 TGFB2 TLR3 TSC22D1 ZKSCAN1
Column: 41598_2019_Article_52627.nxml--GeneID
Caption: (siAtg5/7). A scrambled siRNA (siNC) was used as control. Downregulated protein levels of Atg5 (30.0**1**)  List of known genes significantly up-regulated more than 2-fold in siAtg5/7- compared to siNC-transfected HTM cellsIFI44LIFIT1DDX60STX12PLCE1-AS1USP41MX1SLC33A1PAQR5CDK14RSAD2MESDC2SULF1OAS2SAMHD1LMO3IFI44ECM2IFIT3FKBP14SMOC1DIO2ATMBAMBIFGL2MAP2ISCA1P1OAS1TLR3MICAL2TGFB2TSC22D1RNA5SP355PHACTR2ENDOD1ZKSCAN1HSPA4L

Paper: PMC6834604
